Paper: PMC13618842
Source: Rummagene, which extracts columns of genes from supplementary tables. Genes are given as human symbols even where the study used another organism, and not in the table's order.

Column: v1.xml-Table_3-Gene
Genes (10): ATG7, AFG3L2, CHCHD2, C1QBP, LONP1, CHCHD10, ATG5, CLPP, HTRA2, YME1L1

Column: v1.xml-Table_4-Antibodies
Genes (28): GABARAPL1, TIMM50, ATG5, GABARAP, LONP1, CHCHD2, ATG7, TUBB3, LAMP1, RB1CC1, PDP1, CLPP, TH, TFEB, ACTB, TOMM20, YME1L1, CHCHD10, WIPI2, ULK1, GAPDH, AFG3L2, HTRA2, ATG13, OPTN, GABARAPL2, ATG14, FOXA2
